Source: Rummagene, which extracts columns of genes from supplementary tables. Genes are given as human symbols even where the study used another organism, and not in the table's order.

Genes (14): ATM, BRCA1, BRCA2, CDK12, CHEK1, CHEK2, FANCA, FANCD2, FANCL, GEN1, NBN, PALB2, RAD51, RAD51C
Column: NIHMS1502305-supplement-1.docx-0-

Paper: PMC6372344
